Paper: PMC7486376
Source: Rummagene, which extracts columns of genes from supplementary tables. Genes are given as human symbols even where the study used another organism, and not in the table's order.

Column: 41467_2020_17811_MOESM5_ESM.xlsx-Feuil1-Supplementary_Data_2_Experimental_gene_sets_used_for_GSEA_analyses_in_Fig_8
Caption: or tissues, using three different anti-GARP mAbs (clones Plato-1, MHG-6 and LHG-10; Supplementary Fig. 1**2**)  Supplementary Data 2
Genes (282): A2M, ACSL5, ADGRL3, AIM2, AP1S1, APOBEC3F, APOBEC3G, APOE, APOL1, APOL2, APOL3, APOL6, ARF1, ARF6, ART3, ASS1, ATP10A, ATP8B4, BATF3, BBLN, BBOX1, BST2, BTN3A1, BTN3A2, BTN3A3, C1R, C1S, C3, C4A, C4B, C4B_2, CA11, CADPS2, CAND2, CASP1, CCDC85B, CCL2, CCL22, CCL5, CCL8, CD151, CD200, CD248, CD40, CD74, CEACAM1, CEACAM5, CEACAM6, CFB, CFH, CFHR1, CFI, CHAC1, CIITA, CIMAP1B, CLIC2, CLIC3, CLN3, CLPTM1, CMTR1, COPE, CSF1, CTSO, CTSS, CX3CL1, CXCL10, CXCL11, CXCL9, DDX60, DEPP1, DHX58, EDNRA, EGLN2, ELK1, ERAP1, ERAP2, ETV7, EXOSC4, FADS3, FAM89B, FASTK, FASTKD4, FKBP10, FOXN1, G6PC3, GABBR1, GANAB, GAS7, GBP1, GBP2, GCH1, GPAA1, GPS2, GRK2, H1-10, HERC5, HERC6, HES1, HLA-B, HLA-C, HLA-DMA, HLA-DMB, HLA-DPA1, HLA-DPB1, HLA-DQA1, HLA-DQA2, HLA-DQB1, HLA-DRA, HLA-DRB1, HLA-DRB3, HLA-DRB4, HLA-DRB5, HLA-E, HLA-F, HLA-G, HMG20B, HOMER3, HPCAL1, HSD17B2, ICAM1, ID2, IDO1, IFI27, IFI30, IFI35, IFI44, IFI44L, IFI6, IFIH1, IFIT1, IFIT2, IFIT3, IFIT5, IFITM1, IFITM2, IGHMBP2, IL15, IL15RA, IL32, IL33R, IRF1, IRF3, IRF7, IRF8, ISG15, ISG20, ISOC2, ITK, JAK2, KCTD14, KMO, KPLCE, KRT13, LAMP3, LAP3, LGALS9, LGMN, LRP2, LTBP3, LY6E, LY75, LY96, MAFB, MAFF, MAOB, MAP2K2, MBNL2, METRN, MEX3D, MGAT4B, MICALL1, MMP14, MMP25, MSRB1, MT1H, MUC1, MX1, MX2, N4BP2L1, NAPA, NGFR, NMI, NNMT, NUCB1, OAS1, OAS2, OAS3, OASL, OGDH, OLFML1, PARP12, PCLO, PDCD1LG2, PDP1, PFKL, PHLDA1, PLA1A, PLA2G3, PLAAT4, PLAGL1, PLD3, PLSCR1, PMAIP1, PML, POLR2E, PRR4, PSAP, PSMB10, PSMB8, PSMB9, PSME1, PSME2, PTOV1, R3HDM4, RARRES1, RBCK1, RIGI, RIPOR2, RNF126, RNH1, RSAD2, RTP4, SAA1, SAA2, SAA2-SAA4, SAMD9, SAMHD1, SCO2, SECTM1, SEMA4C, SERPINB2, SERPING1, SFRP1, SLAMF8, SLC15A3, SLC2A5, SLC52A2, SOCS1, SOD2, SOX4, SP100, SP110, SQOR, STAT1, STAT2, STEAP4, SZRD1, TAP1, TAP2, TAPBP, TAPBPL, TBX21, THBS1, TLR2, TLR3, TMEM140, TMEM161A, TNC, TNFRSF14, TNFRSF21, TNFSF10, TNS1, TRAFD1, TRIM14, TRIM21, TRIM22, TSPAN4, TXNIP, TYMP, UBA7, UBD, UBE2L6, USP18, VAMP5, VCAM1, WARS1, WSB1, XAF1, ZC3HAV1, ZFPL1, ZMIZ2, ZNRD2

Column: 41467_2020_17811_MOESM5_ESM.xlsx-Feuil1-Unnamed_1
Caption: or tissues, using three different anti-GARP mAbs (clones Plato-1, MHG-6 and LHG-10; Supplementary Fig. 1**2**)  Supplementary Data 2
Genes (352): ACKR3, ACP3, ADAM19, ADAP1, ADGRE1, AIM2, ALOX5AP, AMPD3, APOBEC3G, APOL1, APOL6, ARHGDIA, ARL4C, ATN1, ATP10A, AXL, BCL2A1, BCL3, BCL6, BDKRB1, BIK, BIRC3, BMAL2, BMP2, BST2, C1QTNF1, C1R, C1S, C3, C3orf52, CADPS2, CALR, CASP1, CCL1, CCL2, CCL20, CCL5, CCL8, CD74, CD82, CD83, CDC42SE1, CDH11, CFB, CFLAR, CLDN1, COL15A1, COL5A3, COL6A3, CSF1, CSF2, CSTA, CTSS, CX3CL1, CXCL1, CXCL10, CXCL11, CXCL2, CXCL3, CXCL5, CXCL6, CXCL8, CXCR4, CYB5R2, CYLD, CYP1A1, CYP1B1, CYP7B1, DCSTAMP, DDX60, DEFB4A, DEFB4B, DEPP1, DHRS3, DHX58, DICER1, DKK1, DRAM1, DTX4, EBI3, ENC1, EREG, ESM1, ETHE1, F2RL1, F3, FAS, FBLN5, FBN1, FLI1, FOXD3, FST, FSTL3, G0S2, GABBR1, GADD45B, GBP1, GBP2, GCH1, GCLC, GEM, GFPT2, GLIPR1, GP1BA, GPR137, GPS2, GRK2, GSAP, H2AC18, H2AC19, HBEGF, HDAC9, HERC5, HERC6, HHEX, HIVEP2, HMGA1, HNRNPUL1, HSD11B1, HSPG2, ICAM1, ID2, IDO1, IFI27, IFI30, IFI35, IFI44, IFI44L, IFI6, IFIH1, IFIT1, IFIT2, IFIT3, IFITM1, IFITM2, IGFBP1, IGFBP3, IL11, IL15, IL1A, IL1B, IL1R1, IL24, IL27RA, IL2RG, IL32, IL33, IL6, IL7R, INHBA, IRF1, IRF7, ISG15, ISG20, ITGA5, ITGB3, ITGB8, JAG1, JAM2, JUNB, KLF7, KMO, KRT6B, KYNU, LAMB3, LAMC2, LAMP3, LCN2, LGALS3BP, LIF, LIMCH1, LRRN3, LTB, MAFF, MAP3K5, MARCHF3, MAST4, MGLL, MICAL2, MMP1, MMP10, MMP9, MSC, MSX2, MT1F, MT1G, MT1H, MT1HL1, MT1M, MT1X, MTSS1, MX1, MX2, MYO10, NCALD, NEBL, NFE2L3, NFKB2, NFKBIA, NFKBIE, NGFR, NIBAN1, NINJ1, NKX3-1, NMI, NNMT, NR4A3, NRIP3, NRP2, NTM, NUAK2, OAS1, OAS2, OAS3, OASL, OPTN, P3H2, PAPPA, PARP12, PDE4B, PDGFC, PDGFRL, PDLIM4, PDPN, PHF11, PI3, PID1, PLA1A, PLA2G2F, PLAAT4, PLAUR, PLEK, PLSCR1, PMEPA1, PRR16, PRSS3, PSMB9, PTGES, PTGS2, PTPN12, PTX3, PXN, RAB11B, RAC2, RAPGEF5, RARRES1, RASGRP1, RASGRP3, RASSF2, RASSF4, RELB, REM1, RFTN1, RFX5, RGS1, RGS16, RGS2, RGS5, RHCG, RIGI, RNF19B, RNF24, RRAD, RSAD2, RTP4, S100A11, S100A12, S100A3, SAA1, SAA2, SAMD9, SBF1, SCG5, SCO2, SDC4, SEC14L5, SELE, SERPINA3, SERPINB2, SERPINB9, SERPIND1, SIGLEC15, SIPA1L3, SLAMF8, SLC15A3, SLC22A4, SLC2A6, SLC39A8, SLCO2A1, SLCO2B1, SOD2, SORBS3, SP100, SP110, SPIB, SQOR, SQSTM1, SRGN, SSTR2, STARD13, STAT1, STC1, SV2B, SYNGR2, SYNGR3, TAP1, TBC1D19, TCIM, TFPI2, THBS1, THY1, TIAM1, TJP2, TLR2, TM4SF1, TMEM132A, TMEM259, TMEM47, TMEM51, TNC, TNFAIP2, TNFAIP3, TNFAIP6, TNFAIP8, TNFRSF11B, TNFRSF9, TNFSF10, TNFSF4, TNIP1, TNN, TRAF1, TREX1, TRIM14, TRIM22, TRPA1, TUBB2B, TUT7, TYMP, UBD, UBE2L6, USP18, VCAM1, VEGFC, WARS1, WDTC1, WNT5A, WTAP, WWC1, XAF1, ZFP36L2, ZMIZ2, ZNF267

Column: 41467_2020_17811_MOESM5_ESM.xlsx-Feuil1-Unnamed_2
Caption: or tissues, using three different anti-GARP mAbs (clones Plato-1, MHG-6 and LHG-10; Supplementary Fig. 1**2**)  Supplementary Data 2
Genes (352): AAK1, ACP3, ADAMTS1, ADORA2A, AIM2, AMPD3, AP1S1, APOD, APOE, APOL1, APOL6, AREG, ARHGDIA, ATN1, ATP13A3, AXL, BBLN, BCL3, BCL6, BEX1, BGN, BIRC3, BMP2, C1QTNF1, C1R, C1S, C1orf56, C3, CA12, CCL1, CCL2, CCL20, CCL3, CCL3L1, CCL3L3, CCL5, CCL7, CCL8, CD44, CD69, CD82, CD83, CDC42BPB, CDC42EP1, CEBPD, CEMIP, CFB, CHI3L1, CLCF1, CLUH, COPE, CORO2B, CSF1, CSF2, CSF3, CTSS, CX3CL1, CXCL1, CXCL10, CXCL11, CXCL2, CXCL3, CXCL5, CXCL6, CXCL8, CXCR4, CYB5R2, CYP1A1, CYP7B1, DCSTAMP, DDX60, DEFB4A, DEFB4B, DRAM1, DSE, DUSP7, EBI3, EDNRB, ENC1, EREG, ERO1B, ESM1, ETHE1, F2RL1, FADS3, FBLN5, FBN1, FKBP10, FLI1, FLOT1, FN1, FOSL2, G0S2, GABBR1, GAL, GANAB, GBP1, GCH1, GEM, GFPT2, GK, GLIPR1, GPS2, GRK2, H1-10, H2AC18, H2AC19, H4C3, HBEGF, HERC5, HERC6, HGF, HLA-B, HLA-F, HLA-G, HMG20B, HMGA1, HNRNPUL1, HOMER3, HPCAL1, HSD11B1, HSPG2, ICAM1, ID2, IDO1, IER3, IFI27, IFI35, IFI44, IFI44L, IFI6, IFIH1, IFIT1, IFIT3, IFITM1, IFITM2, IGFBP1, IGFBP3, IL11, IL15, IL1A, IL1B, IL1R1, IL1RN, IL24, IL27RA, IL32, IL33, IL36G, IL36RN, IL6, IL7R, INHBA, IRAK3, IRF1, IRF7, ISG15, ISG20, ITGA1, ITGA5, ITGB3, ITGB8, JAM2, JUN, JUNB, KRT6B, KYNU, LAMB3, LAMP3, LCN2, LCP1, LDLR, LIF, LIPG, LOXL2, LRIG1, LRRN3, MAFF, MAN1A1, MAP2K3, MARCHF3, MAZ, MGAT4B, MGLL, MINDY3, MMP1, MMP10, MMP12, MMP14, MMP3, MMP9, MSX2, MT1F, MT1G, MT1H, MT1HL1, MT1M, MT1X, MTHFD2L, MTSS1, MX1, MX2, NAMPT, NDP, NFE2L3, NFKB2, NFKBIA, NGFR, NNMT, NPTX2, NR4A3, NRIP3, OAS1, OAS2, OAS3, OASL, OLAH, OSGIN2, P3H2, PAPPA, PARP12, PDCD1LG2, PDE4B, PDGFRL, PDLIM4, PDPN, PFKFB3, PHLDA1, PI15, PI3, PID1, PLA1A, PLAUR, PLEK, PLSCR1, PMEPA1, POU2F2, PPIF, PPP1R15A, PRR16, PRSS3, PSAP, PSMB10, PTGES, PTGS2, PTHLH, PTPN12, PTPRE, PTX3, PXN, R3HDM4, RAB11B, RAC2, RAP1GAP2, RASGRP1, RASSF2, RBM47, RDX, RELB, REM1, RGS5, RHCG, RIGI, RIPK2, RSAD2, RTP4, S100A12, S100A3, S100A7, S100A7A, SAA1, SAA2, SAA2-SAA4, SAMD9, SBNO2, SCG5, SDC4, SELE, SERPINA1, SERPINA3, SERPINB2, SERPINB4, SERPINB7, SERPINB8, SERPIND1, SIGLEC15, SKI, SLC15A3, SLC22A4, SLC25A37, SLC43A3, SLC52A2, SOD2, SORBS3, SOX4, SP100, SP110, SPRR2A, SPRR2B, SPRR2D, SRGN, SST, STAT1, STC1, SULF1, SYNGR3, SYNJ2, TAP1, TAP2, TAPBP, TCIM, TFPI2, THBS1, THY1, TIAM1, TLR2, TLR3, TMEM132A, TMEM158, TMEM259, TNC, TNFAIP2, TNFAIP3, TNFAIP6, TNFRSF11B, TNFRSF12A, TNFRSF1B, TNFSF9, TNIP1, TNIP3, TRAF1, TRIM22, TRPA1, TSPAN4, TUT7, UBD, UBE2L6, USP18, VCAM1, VEGFA, VEGFC, VSNL1, WARS1, WDTC1, WNT5A, WT1, WTAP, WWC1, XAF1, ZC3H12A, ZFP36L1, ZFP36L2

Column: 41467_2020_17811_MOESM5_ESM.xlsx-Feuil1-Unnamed_3
Caption: or tissues, using three different anti-GARP mAbs (clones Plato-1, MHG-6 and LHG-10; Supplementary Fig. 1**2**)  Supplementary Data 2
Genes (149): ACSL4, ADAM19, AEBP1, AHCYL2, ALOX5AP, AMIGO2, ANGPTL4, APOBEC3G, APOD, AQP3, ARHGEF40, ATP10D, ATP1B1, ATXN1, BEX1, BMP1, BMP2, CALB2, CCL2, CCN2, CD24, CD83, CDC42SE1, CDH11, CDH19, CDH6, CLIC5, COL10A1, COL1A2, COL6A3, CSGALNACT1, CST6, CXCL13, CXCR4, CYLD, CYP1B1, DACT1, DHRS2, DIXDC1, DLX2, DSP, EDNRA, EEIG1, EML1, F2RL1, FBN1, FGF1, FLRT2, FN1, FSTL3, GADD45B, GEM, GGA2, GHR, GLS, GOLGA8J, GOLGA8N, GOLGA8S, GOLGA8T, GPR35, GPS2, GRB14, GZMK, HELLS, HS3ST3A1, ID3, IGFBP5, IL11, IL1RN, IL33R, IL7R, IL9, INHBA, JAG1, KLF7, KRT6B, LDLRAD4, LIF, LIMCH1, LRIG1, LRRC15, LTBP2, LYPD1, MAF, MAFB, MB, MBOAT2, MICAL2, MINDY3, MMP10, MT1H, MXRA5, NEBL, NMB, NOX4, NPTX1, NR4A3, NRIP3, NUAK1, OLFML2A, OLFML2B, PAPPA, PAWR, PKIA, PLAU, PLAUR, PLEC, PLEK2, PLPP1, PMEPA1, POLM, POU4F2, PRKCZ, PRSS3, PTGS2, PTHLH, RAB31, RGS1, RGS16, RIMS3, RRAD, S100A2, SCG5, SEC24D, SERPINE1, SMAD7, SMURF2, SOX4, SPOCK1, STC1, STON1, SYNDIG1, TCF3, TFEB, TFPI2, TGFBI, THBS1, TIMP1, TLN2, TMEM100, TNFAIP6, TNFSF4, TSPAN13, VEGFC, WNT5A, XYLT1, ZBTB38, ZFP36L2, ZNF365

Column: 41467_2020_17811_MOESM5_ESM.xlsx-Feuil1-Unnamed_4
Caption: or tissues, using three different anti-GARP mAbs (clones Plato-1, MHG-6 and LHG-10; Supplementary Fig. 1**2**)  Supplementary Data 2
Genes (47): AHCYL2, ALOX5AP, APOBEC3G, APOD, AQP3, ATP1B1, ATXN1, BMP1, CD83, CLIC5, CSGALNACT1, CST6, CXCL13, CYLD, CYP1B1, DHRS2, DIXDC1, EEIG1, GEM, GGA2, GPR35, GZMK, HELLS, IL1RN, IL7R, IL9, KLF7, LDLRAD4, LRIG1, MB, NMB, NPTX1, PLAU, PLEC, PLPP1, RAB31, RIMS3, RRAD, SERPINE1, SOX4, TFEB, TIMP1, TNFSF4, TSPAN13, ZBTB38, ZFP36L2, ZNF365
